Gene lists read by software from the paper's tables and supplementary files (Rummagene). Names were converted to human gene symbols, whatever the organism studied; row order is not kept.

Genes (48): AFF4 ARIH1 BMAL1 BRAF CEP350 CLOCK CRY1 CRY2 CTDSPL2 CUL1 DBP FOXJ2 HIPK3 HLF HSF2 IL1R1 ITCH LUC7L2 MAP3K2 MED13L MKLN1 NADK NR1D1 NR1D2 NUP153 NUP98 OLFML1 PARP2 PER1 PER2 PER3 RAB21 REV1 RORA SCAF8 SEC24B SENP6 SLC71A1 SNX9 STAT3 TBK1 TCEA3 TEF TMF1 TRIM45 TRIP12 YY1AP1 ZNF25
Column: pcbi.1011510.s002.xlsx-Adipose_-_Subcutaneous-TOP_Gene
Caption: of robust human molecular rhythms for the 34 human tissues is provided in the **S1 Data**  Daily gene expression atlas in humans.Atlas of robust human molecular rhythms for 34 human tissues.(XLSX)  Click here for additional data file

Genes (59): ADAM17 AEN AFF4 AGO2 AKIRIN1 AMD1 ARIH1 ATXN7 B4GALT5 BMAL1 CAMSAP2 CDV3 CLOCK CRY1 CRY2 DBP DDX21 ETF1 FOXJ2 GNL1 HLF LARP4 LATS2 LONRF3 MAPK1IP1L MAPKAPK2 NIP7 NMNAT3 NOLC1 NOP58 NR1D1 NR1D2 NUP153 PER1 PER2 PER3 PIP5K1A PNPLA8 PPIL4 PPP2CA PPRC1 RAB21 REV1 RLIM RORA SEH1L SLK SMC5 SRSF10 STAT3 SUSD6 TEF TMEM165 TXNDC16 USP12 WDR43 ZBTB10 ZBTB21 ZNF410
Column: pcbi.1011510.s002.xlsx-Adipose_-_Visceral_Omentum-TOP_Gene

Genes (44): BMAL1 CIART CLOCK CNOT2 CRY1 CRY2 DBP DDX18 DIS3 ECD FOXJ3 GGNBP2 HLF HNRNPR ING2 KRR1 MT-CYB NR1D1 NR1D2 NUP153 PER1 PER2 PER3 PRPF40A RIF1 RLIM RORA RPS6KA3 SCAF8 SLK SNRNP200 SRSF10 STAT3 SYNCRIP TAF2 TASOR2 TEF TNKS2 TPP2 UBAP2L USP16 WAPL ZNF136 ZNF620
Column: pcbi.1011510.s002.xlsx-Adrenal_Gland-TOP_Gene

Genes (40): AFF4 ARIH1 B3GALT6 BMAL1 BRAF CIART CLOCK CRY1 CRY2 DBP ERF GATAD2B GTPBP1 HLF KIAA1328 NAT1 NPAS2 NR1D1 PER1 PER2 PER3 POU2F1 PPP1CA RAB21 RIOK3 RLF RLIM RORA SCAF4 SEC24B SETD5 SLC61A1 SPRING1 SRRM1 STAT3 TEF YY1AP1 ZCCHC2 ZMYM5 ZNF483
Column: pcbi.1011510.s002.xlsx-Artery_-_Aorta-TOP_Gene

Genes (39): ABI2 AEBP2 AFF4 ARIH1 BMAL1 BRAF CAMSAP2 CCP110 CLOCK CRY1 CRY2 DBP DCUN1D4 DENND5B DGKH ITCH LRCH2 NPAS2 NR1D1 NR1D2 NSD3 PER1 PER2 PER3 PHF10 PPIG PPP6R3 PUM1 REV1 RORA RPS6KB1 SMAD5 SMC5 STAT3 SUDS3 TCEA3 TEF TTBK2 UBE2W
Column: pcbi.1011510.s002.xlsx-Artery_-_Coronary-TOP_Gene

Genes (91): ABHD14A AKR1A1 AP2S1 APRT ARMC8 ATP5MC1 ATP5MF BMAL1 BOLA3 CALCOCO2 CIB1 CLOCK COPE CRY1 CRY2 DAD1 DBP DIDO1 DPCD DPM2 EIF4EBP2 EPB41L5 ETF1 FIBP FKBP5 FOXJ2 FOXJ3 GAMT HDDC3 JADE1 KDM3B LDB1 LGALS1 MAU2 MED13 MICOS13 MKLN1 MRPL12 MRPL14 MRPL17 MYDGF NAA38 NADK NME2 NOP10 NPAS2 NR1D1 OTUD7B PEMT PER1 PER2 PER3 PHIP PNPLA8 POU2F1 PPIA PPIG PPP6R3 PRAF2 PRDX4 RBBP6 RCOR3 REX1BD RORA RPL26L1 S100A11 SAMHD1 SEC13 SPEN SRM SSR4 STAT3 SYNE2 TACC1 TCEA3 TECR TEF TIMP1 TMED3 TMEM208 TMEM223 TMEM258 TMSB10 TRIM33 UBR2 UBR5 UQCRQ USP32 YIF1A YIF1B ZNF791
Column: pcbi.1011510.s002.xlsx-Artery_-_Tibial-TOP_Gene

Genes (43): AFF4 ANKRD28 ARID1B ARIH1 BMAL1 BRAF CEP350 CEP57 CLOCK CRY1 CRY2 DBP FOXJ2 FOXO3 HECTD1 IRF2BP2 KIAA1328 KMT2A MBD5 NADK NR1D1 NR1D2 PER1 PER2 PER3 PPIG PUM1 RABGAP1L RLF RNMT RORA RSRC2 SCAPER SEC24B SMARCA2 STAT3 TEF TRIP12 VPS13D YTHDC1 ZC3H6 ZNF136 ZNF516
Column: pcbi.1011510.s002.xlsx-Breast_-_Mammary_Tissue-TOP_Gene

Genes (37): AFF4 AGO2 AHCTF1 ANKRD12 ARIH1 BMAL1 BRAF CAPN7 CLOCK CRY1 CRY2 DBP FAM76A HELZ HOOK3 ITCH MAP4K3 MECP2 MED13L MIB1 NR1D1 NR1D2 PER1 PER2 PER3 PHF20 PPP6R3 RAB21 RC3H2 RIC1 RORA SEC24B SMCHD1 SPAG9 STAT3 TEF ZNF609
Column: pcbi.1011510.s002.xlsx-Colon_-_Sigmoid-TOP_Gene

Genes (62): ABI2 AKT3 AP1M2 BDH1 BMAL1 CD81 CD99L2 CDX1 CKMT1B CLIP4 CLOCK CNKSR1 CRTC3 CRY1 CRY2 CYP2J2 DBP DCAF5 DDC DENND5A DNAAF9 ELMO3 EPS8L3 ESRP2 EVC FOXJ2 GJB1 HNF1B KDF1 KLC1 KRTCAP3 LGALS9 LLGL2 MAP3K3 MAPK13 MECP2 NR1D1 PER1 PER2 PER3 PHF13 PHF20 PIGR PPP1R1B RAB25 RAB34 RBPMS RORA SDC1 SH3RF2 SLC12A4 SMAGP SMPDL3B STAT3 STAT5B TEF TTC28 TTC7B USP43 WWC2 ZBTB4 ZNF25
Column: pcbi.1011510.s002.xlsx-Colon_-_Transverse-TOP_Gene

Genes (39): AFF4 AGO2 ARIH1 ATP11B BDP1 BMAL1 BRAF CAPN7 CIART CLOCK CRY1 CRY2 DBP HIPK1 ITCH MECP2 MIB1 MKLN1 NPAS2 NR1D1 NR1D2 NUP153 PER1 PER2 PER3 PPFIA1 PPP6R3 RC3H2 RO60 RORA SCYL2 SMCHD1 SPAG9 STAT3 TAOK1 TEF TMF1 USP47 ZDBF2
Column: pcbi.1011510.s002.xlsx-Esophagus_-_Gastroesophageal_Ju-TOP_Gene

Genes (28): ARIH1 ATG2B BAG5 BMAL1 BRWD1 CIART CLOCK CRY1 CRY2 DBP FOXN3 LONRF1 MARCHF6 MEF2D NR1D1 NR1D2 PAFAH1B1 PER1 PER2 PER3 PPTC7 RNMT RORA SEC24B SPEN STAT3 SUN1 TEF
Column: pcbi.1011510.s002.xlsx-Esophagus_-_Mucosa-TOP_Gene

Genes (40): AFF4 ANKRD12 ARFGEF2 ARID2 ATP11B BMAL1 BRAF BRD1 BZW1 CAPN7 CIART CLOCK CRY1 CRY2 CYLD DBP FOXJ2 ITCH LARP1B MARCHF6 MED13 MSI2 NPAS2 NR1D1 NR1D2 PER1 PER2 PER3 PPIG PPP6R3 REV1 RORA SMCHD1 STAT3 TEF TMEM131 TMF1 TNKS2 TRIM33 VAMP4
Column: pcbi.1011510.s002.xlsx-Esophagus_-_Muscularis-TOP_Gene

Genes (40): AEBP2 AFF4 ATXN7 BMAL1 BRAF CLOCK CRY1 CRY2 DBP ESYT2 FOXJ3 HAPSTR1 HNRNPU KAT6A KMT2E MT-CO2 NR1D1 NR1D2 PCNP PER1 PER2 PER3 PHF10 PPIL4 RLIM RORA RSRC2 SAMD8 SBF2 SETD5 SMNDC1 SNX9 SPAG9 STAT3 TEF UBAP1 YPEL5 YTHDC1 YY1AP1 ZNF516
Column: pcbi.1011510.s002.xlsx-Heart_-_Atrial_Appendage-TOP_Gene

Genes (44): ANKHD1 ARIH1 ATXN7L3B BMAL1 C11orf58 CBX5 CDC5L CIART CLOCK CRY1 CRY2 CUL1 DBP DNAJA2 DYRK1A ELP2 ENSA FAM168B FOXJ3 GGNBP2 KPNA6 MKRN1 MORF4L1 MT-ATP6 MT-CO2 MT-CO3 MT-CYB MT-ND4 MT-ND4L NR1D1 PER1 PER2 PER3 PUM1 RAB5B RABEP1 RBBP4 RORA SERINC3 SMAD4 STAT3 STK24 TEF WDR82
Column: pcbi.1011510.s002.xlsx-Heart_-_Left_Ventricle-TOP_Gene

Genes (46): ADORA3 ARHGAP44 BMAL1 CLOCK CNR1 CNTN1 COL14A1 CRY1 CRY2 CUL1 DBNDD2 DBP EDNRA EXTL3 FKBP5 FOXC2 FYCO1 GID8 GPR107 GRID1 GRIP2 HUWE1 JAM2 MRC2 MT-CYB NR1D1 NREP PCDHB7 PER1 PER2 PER3 PKD2 PRRC2A RORA SEPTIN7 SLC1A5 SMG6 SNX19 STAT3 TEF TGFBI TUBB2A TUBB4B UPF1 ZBTB16 ZNF701
Column: pcbi.1011510.s002.xlsx-Kidney_-_Cortex-TOP_Gene

Genes (39): ARSK ASCC1 ATP10D BMAL1 CHAD CLASP1 CLOCK CRY1 CRY2 DBP DSP DUSP3 ELOA ERRFI1 FTCD GANC GARRE1 HARS1 HEATR5A HIPK1 HMG20A KIF13B NR1D1 OSBPL11 PAK2 PER1 PER2 PER3 PIK3CB PTPN11 RANBP10 RANBP2 RORA SKIC3 SLC17A5 STAT3 TEF WWC2 ZBTB16
Column: pcbi.1011510.s002.xlsx-Liver-TOP_Gene

Genes (64): AFF4 AGO2 AKR1A1 ARFGAP3 B4GALT5 BAZ2A BMAL1 BOLA1 C14orf93 CCDC85C CHD2 CLOCK CNN3 COMMD9 COQ6 CRY1 CRY2 DBP DGCR6L ELL ELP6 GATAD2A GATAD2B HLF HMGCL KAT6A MAPKAPK2 MEF2D MRPL27 MRPS11 NAGPA NLRX1 NMRAL1 NR1D1 NTHL1 NUDT16L1 OSGEPL1 PDLIM1 PER1 PER2 PER3 PIGC PIP5K1A PPTC7 PTPN18 RLIM RORA RPP25L SETD5 SLC25A11 SMUG1 SOCS2 SSH1 STAT3 STX12 SUOX TARBP2 TEF TEX264 TRAPPC2L TYSND1 UBAP1 UBE2H YBX3
Column: pcbi.1011510.s002.xlsx-Lung-TOP_Gene

Genes (55): AZGP1 BLZF1 BMAL1 CIART CLIP4 CLOCK CLPX CROT CRY1 CRY2 DBP DR1 ELAPOR1 GPR87 HID1 METAP1 NDRG2 NPEPPS NR1D1 NR1D2 NUP50 PARPBP PER1 PER2 PER3 PHF1 PIGR PIP PPP1R1B RAB11A RANBP9 RASAL2 RHBDL2 RIT1 RLIG1 RORA RORC SLC22A17 SLC6A6 SMCO4 SMIM1 SMIM22 SNX24 SPTLC1 SSR4 STAT3 STMP1 TCEA3 TEF TMOD3 TMPRSS11E TWF1 UBE2E1 VPS4B ZDHHC13
Column: pcbi.1011510.s002.xlsx-Minor_Salivary_Gland-TOP_Gene

Genes (81): AAMDC ABCB4 ACACB ACSL1 ADO AMFR ANKRD11 APOBEC2 ASB10 ASB18 BMAL1 BRD4 C1orf198 CLCN1 CLOCK CRY1 CRY2 CTR9 DBP DCUN1D1 FAM131B FAM53B FASTKD5 FITM1 FKBP5 GAPVD1 GATAD2B HIPK2 ITCH ITGB1BP2 ITGB6 KBTBD13 KLHL33 LDB3 LPIN1 LRRC20 LRRC39 LSMEM2 LUC7L2 MAML1 MGST3 MKLN1 MPDU1 MYADML2 MYOZ3 NDUFC1 NIPBL NR1D1 OCRL PCF11 PER1 PER2 PER3 PPM1J PRP4K RASGRP3 RBFOX2 RBM25 RCSD1 RORA SCAF4 SETD2 SETD5 SFSWAP SMCHD1 SMCO1 STAT3 TEF TNNI1 TNS1 TRIM50 U2SURP UBR5 USP7 VDAC3 WAC WAPL YIPF7 YTHDC1 ZBTB7B ZNF70
Column: pcbi.1011510.s002.xlsx-Muscle_-_Skeletal-TOP_Gene

Genes (90): AFF4 AHCY AHCYL1 APRT ARFGEF2 ARIH1 AZIN2 BCLAF1 BCR BEND5 BHLHE41 BMAL1 CAVIN3 CDK2AP2 CHP1 CISD3 CLOCK CRY1 CRY2 CYTH3 DBP DCXR DGKH DHX36 DIAPH2 ECPAS EPB41L1 ESYT2 FAM174C FNDC3B FOXJ2 GFUS GPRASP2 HGH1 HIGD1A HIPK3 HMBS HSD17B10 IL6ST JADE1 KCNH8 LSP1 MATN2 MED13 MEF2A MIEN1 MKLN1 MSRB1 NAA10 NADK NR1D1 NR1D2 NUP153 ORMDL2 PARP2 PER1 PER2 PER3 PHTF2 PNMA6A POLR2L PPA1 PPP1R15B PPTC7 PRDX6 PSME4 PXMP2 RAB21 RORA RUVBL1 SCAF8 SERBP1 SH3BGRL3 SLC23A2 SLC6A1 STAT3 TACC1 TCEA3 TCF19 TEF TIMM13 TMEM120A TMEM141 TMF1 TRIP12 UBR5 WDR43 XRN1 ZNF524 ZNF821
Column: pcbi.1011510.s002.xlsx-Nerve_-_Tibial-TOP_Gene

Genes (82): AASS AGBL5 AHCYL1 ANKMY2 ARHGAP12 B4GALT1 BMAL1 BTN3A1 C3orf18 CCDC191 CDC42SE1 CDC42SE2 CHD1 CHRNB1 CLOCK COX15 CRISPLD2 CRY1 CRY2 CYB561D1 DBP DMAC1 EHMT2 ELL2 ENTREP3 ESYT2 ETF1 FAM199X GCLC IFITM3 KLF9 LDB1 LIFR LONRF2 LSM2 MARCHF6 MN1 MRPL27 MRPL52 MT1E MT2A NR1D1 NR1D2 OCRL OST4 PATJ PER1 PER2 PER3 PIGG PNPLA8 PPP1CB PTPA RGS22 RORA SESN1 SIRT5 SLC25A11 SLC25A33 SLC7A2 SLC7A8 SLCO4A1 SOX5 SPTSSA STAT3 SYBU TAB3 TARBP2 TEF TLE1 TMEM250 TMEM42 TRIM33 TRIM34 TXNDC16 UQCC3 UQCR10 VSIG10 ZBTB16 ZFAND5 ZNF214 ZNF236
Column: pcbi.1011510.s002.xlsx-Ovary-TOP_Gene

Genes (39): ADD1 ARNT BMAL1 CIART CLOCK CRY1 CRY2 DBP DLST EXOSC10 GAPVD1 HMGXB4 INTS14 IPO9 KDM1A MYNN N4BP1 NAA35 NCOA6 NR1D1 NUP153 OCRL PCIF1 PER1 PER2 PER3 PNLIP PPP4R3A PPP6R3 PRSS1 RORA STAMBP STAT3 STX12 TASOR TEF USP7 ZNF394 ZNF592
Column: pcbi.1011510.s002.xlsx-Pancreas-TOP_Gene

Genes (61): ATP1B3 BCL3 BHLHE41 BMAL1 CCDC136 CCDC89 CENPC CIART CLOCK CRY1 CRY2 CSRNP3 CXXC4 DBP DHRS12 DOP1A DUSP26 EMD ERICH3 FAM76A FHL3 GPR3 GPR4 GSTA4 GTPBP1 HELLS HRH3 KBTBD7 KDM6B LDLR LONRF1 MAFF N4BP3 NHLRC1 NR1D1 NR1D2 PARP2 PER1 PER2 PER3 PPARD PPP1R18 PXDC1 RAVER2 RELT RORA S100A16 SERTAD1 SLC25A13 SNAP91 STAT3 TEAD4 TEF TMEM80 TNFAIP1 TNFRSF12A TNFRSF1A TRIB1 TSPYL2 USP36 ZNF835
Column: pcbi.1011510.s002.xlsx-Pituitary-TOP_Gene

Genes (58): AFF4 ARIH1 B4GALT1 BCLAF1 BMAL1 BRD1 CAPN7 CCNT1 CLOCK CRY1 CRY2 CYS1 DBP DCP1A DNAJC27 ECPAS EIF4A1 ELL2 FOXJ2 GGNBP2 GNL3 GSTM5 GTPBP4 HLF IFIT1 IQSEC1 KCNMB2 MAP3K2 MATN2 MECP2 MED13 MT-CO2 MT-ND3 NR1D1 NR1D2 PAFAH1B1 PER1 PER2 PER3 PIP5K1A RC3H2 RORA RSBN1 SAMD4B SCAF4 SCN2B SCN4B SEC24B SENP2 SLC7A1 SPIN1 STAT3 TEF TP53RK TRIL UBAP2L UBR2 YRDC
Column: pcbi.1011510.s002.xlsx-Prostate-TOP_Gene

Genes (62): ABLIM1 ARID1B BARD1 BMAL1 BRD1 CCNT1 CEBPG CGN CHD1 CIART CLOCK CRY1 CRY2 DBP DENND2C ESYT3 FAM131A FBXW7 FOXJ2 GAREM1 GRIP1 HIPK1 HLF HPGD HSF2 IKZF5 JAK2 KDM2A KIAA1328 KLF3 LAMA3 LAMB4 LDB1 LONRF1 MIDEAS NPAS2 NPAT NR1D1 NR1D2 PER1 PER2 PER3 PLD6 PLEKHF2 PTK2B RALBP1 RORA SENP2 SLC19A2 SNRK SOX5 SOX6 STAT3 STXBP6 TCEA3 TEF TESK2 TMEM43 TRIM35 TUFT1 UBL3 ZNF800
Column: pcbi.1011510.s002.xlsx-Skin_-_Not_Sun_Exposed_Suprapu-TOP_Gene

Genes (37): BARD1 BMAL1 CCDC186 CLOCK CRY1 CRY2 DBP GAPVD1 GIGYF2 HIPK1 HLF IKZF5 IREB2 ITCH JAK2 KMT2C LMTK2 MED13 MED13L NAA30 NR1D1 NR1D2 PCGF5 PER1 PER2 PER3 PPM1A PPP1R15B PRDM2 RB1CC1 RIOK3 RORA SENP2 STAT3 TEF TRIP12 USP47
Column: pcbi.1011510.s002.xlsx-Skin_-_Sun_Exposed_Lower_leg-TOP_Gene

Genes (65): ABL1 ADH6 AFF4 AGMAT AGO2 AP1M2 ATP2C2 BDH1 BMAL1 BRI3BP BSPRY C2orf72 CDC37L1 CDX2 CFAP36 CLOCK CRY1 CRY2 DBP DEGS2 DQX1 ESYT2 FAM20B FGFR1 GGT6 GJB1 GRHL2 JPT1 KCNQ1 KDF1 KRTCAP3 LAD1 LATS2 LGALS2 LLGL2 MAFK MYO9A NFIL3 NR1D1 OTULINL PCDHB15 PER1 PER2 PER3 PHLDB2 PLEKHS1 PRR15L PRSS16 RAB25 RBBP8NL REV3L RIMKLB RORA RYK SAMD4B SLC12A4 SMIM22 STAT3 TACC1 TEF TPCN2 VAMP8 VEZF1 ZDHHC12 ZRANB1
Column: pcbi.1011510.s002.xlsx-Small_Intestine_-_Terminal_Ileu-TOP_Gene

Genes (45): ABL2 AHCYL1 AMOTL1 ARHGEF12 ARNT BAG5 BMAL1 CDC42BPB CLOCK CNKSR1 CRY1 CRY2 CTNNB1 DBP DCTN4 DSTYK FBXO16 FKBP11 FOXJ2 FOXJ3 HECTD1 MIXL1 MTUS1 MZB1 NCKAP1 NR1D1 OTUD7B PER1 PER2 PER3 PHF2 PRDX4 REV1 RORA SEC24B SLK SMAD4 SSH1 STAT3 TACC1 TBC1D2B TEF XBP1 ZFYVE9 ZNF426
Column: pcbi.1011510.s002.xlsx-Spleen-TOP_Gene

Genes (38): ARID1B ARIH1 BMAL1 CLOCK CRY1 CRY2 DBP DCAF8 DDX5 DYRK1A ERCC6L2 HIPK1 HIPK3 KMT2A MECP2 MED13L MTR NR1D1 NR1D2 PER1 PER2 PER3 PHF10 PIP5K1A RC3H1 RORA RPRD1A RUFY2 RYK SBF2 SENP6 STAT3 TEF TNKS ULK2 USP42 USP47 ZRANB1
Column: pcbi.1011510.s002.xlsx-Stomach-TOP_Gene

Genes (76): ACRBP ADAR ADSS2 ARFGEF1 ARNT BMAL1 C1orf94 CAB39 CAPN7 CBL CELF1 CHLSN CLOCK CRY1 CRY2 DBP DDX19A DRC10 DVL3 DYRK2 ECE1 EFR3A ELAPOR1 ELOA G3BP1 GLCCI1 HACD3 IFT70A INTS8 KIAA0232 MATCAP2 MBTD1 MEF2D MLLT10 MOAP1 MT-ATP6 MT-CO3 MT-ND2 MT-ND3 MYBL1 NEK4 NR1D1 PBRM1 PDS5A PER1 PER2 PER3 PPP6R3 PRPS1L1 RALGAPB RALGPS2 REC114 RELA RMND5B RNFT1 RORA RSPH1 SEC61A1 SETD5 SFXN1 SGSH SHMT2 SLC35E1 SLC6A16 STAT3 TBL2 TEF TMPO TNIP1 TRPM4 UBE3A UFM1 VEZF1 WWC2 ZBTB35 ZCCHC14
Column: pcbi.1011510.s002.xlsx-Testis-TOP_Gene

Genes (29): ABI2 AFDN AFF4 AGO2 ARIH1 BMAL1 BRAF CIART CIPC CLOCK CRY1 CRY2 DBP FOXJ2 ITCH NR1D1 NR1D2 PAFAH1B1 PER1 PER2 PER3 PRP4K RC3H2 REV1 RORA SMAD4 STAT3 TEF WDR26
Column: pcbi.1011510.s002.xlsx-Thyroid-TOP_Gene

Genes (51): AHCTF1 ATP5MF BMAL1 CALD1 CBLB CCNL1 CLOCK CRY1 CRY2 CWC25 DBP DOCK11 FZR1 GFPT2 IFRD1 IL6ST IRAK3 KTN1 MAFF MID2 MSR1 NCKAP1 NFIL3 NLRP6 NR1D1 NR1D2 NRAS NUMA1 PER1 PER2 PER3 PHF8 RLF ROCK2 RORA SAMD8 SLCO4A1 STAT3 SWAP70 TEF TGFBR2 TLR8 UQCRQ USP12 USP32 USP36 WBP2 WHAMM ZC3H6 ZNF226 ZNF791
Column: pcbi.1011510.s002.xlsx-Uterus-TOP_Gene

Genes (72): AAGAB AIMP2 AOX1 AP1M2 BMAL1 C1QBP CBFA2T2 CBLB CDRT4 CEBPD CEP95 CIAPIN1 CLOCK COX5A CRISPLD2 CRY1 CRY2 DBP DPP3 EIF1B EPHX2 ESR1 ESRRA EZH1 GATAD1 GPX3 HHAT KANSL3 KLF15 KMT2A LAMA2 METTL22 MRPL15 MTCH2 NADK NFIL3 NID1 NNMT NR1D1 NR1D2 OBSCN ORMDL2 OTUD7B PCIF1 PDK4 PER1 PER2 PER3 PGAM5 PHC2 PHF1 PHKG1 PNP POGZ PPP1CA RORA SAMHD1 SIDT2 SLC25A29 SLC25A5 SLC27A4 SLC31A1 SLC61A1 STAT3 SUN2 TEF THBS3 TUBA1C TUBB4B WSB1 ZNF791 ZSCAN31
Column: pcbi.1011510.s002.xlsx-Vagina-TOP_Gene

Genes (64): AGK APPBP2 ARIH2 ARL11 BCL10 BECN1 BMAL1 CARD11 CBLB CD96 CDKAL1 CLOCK CNOT2 COP1 CRY1 CRY2 CUL3 DBP DCAF5 DDX19A DDX24 DIS3L2 DLST EPC1 EXOC1 GIT2 HBA1 HBB IL10RB INTS8 KANSL3 MCMBP MOB1A NFX1 NPC1 NR1D1 NRBF2 OSBP P2RY13 PAFAH1B2 PER1 PER2 PER3 PI4K2A PIK3C3 PPP1R21 PRKCQ RALGAPB RASSF2 RFTN1 RNF115 RNF34 RORA RTN3 RTTN SAP30L SIDT1 STAT3 TEF TGFBR2 TNFSF10 UBAP2 USP8 WBP11
Column: pcbi.1011510.s002.xlsx-Whole_Blood-TOP_Gene

Paper: PMC10564179
